Paper: PMC13251607
Gene lists read by software from the paper's tables and supplementary files (Rummagene). Names were converted to human gene symbols, whatever the organism studied; row order is not kept.

Column: v1.xml-Table_1-Genesc
Genes (7): BRCA1, BRCA2, CDKN2A, PALB2, PTPN11, SDHA, TP53

Column: v1.xml-Table_3-Gene
Genes (13): ARID5B, BMI1, CDKN2A, CEBPE, ELK3, ERG, GATA3, IKZF1, LHPP, PIP4K2A, QTMAN, TLE1, TP63
